Gene lists read by software from the paper's tables and supplementary files (Rummagene). Names were converted to human gene symbols, whatever the organism studied; row order is not kept.

Genes (15): PTPN1 PTPRD PTPN2 PTPN9 PTPRJ PTPRB PTPN7 PTPN12 PTPRC PTPRM PTPRK PTPN6 PTPRG PTPN11 PTPN3
Column: 41467_2024_53733_MOESM4_ESM.xlsx-Fig_1d-Unnamed_1

Genes (1632): LSM7 DHRS3 DPYD TCAIM OTC PLPBP CISD2 PARP9 REEP6 GUF1 CMBL UFC1 WRN JAK1 NUP62 FN1 BDH1 BAX MANF MPI MTPN AADAT PDIA3 CPT1C PLRG1 TOM1 SECISBP2 ABCB7 LIMA1 EFHD2 DPP7 GPD2 BDH2 PA2G4 DRG1 AUP1 ABCA1 CFB CSN2 GATB NUDT4 OTUD4 ARPC2 BLMH TJP2 RRAGC IRGM FABP1 TMED5 ARPC4 RIGI MAGT1 DDX5 GTPBP4 KCNT1 COX6C BPNT1 YIPF5 RAB8A WASHC1 TIPRL STT3A TMED4 PRKDC SF3B5 ITM2B COA3 ABCF1 SPCS1 HGSNAT HOGA1 TOP2B STX4 HMGCL ARF6 HMGN5 GFPT1 DNM1L OPTN ALDH2 TMED2 SLC33A1 EBP RAB6A ACTN4 GLRX3 RAB35 MAL2 NPLOC4 PALMD TAPBP ACSM1 NUP50 STX16 NFIA ZDBF2 PNPO NT5C SLMAP GCH1 HNRNPC TIMM44 TTK NOP58 RDH5 TRIP4 EHD3 SRSF3 ANXA7 RTP3 LDHA IVNS1ABP RAB1A SYK HGS COPA DDB1 TRAPPC14 AHR RMDN3 PDS5B CRKL ARL8B PTER PTBP1 HYOU1 ARL6IP5 UFM1 HRG GLDC ALDOA NUB1 BET1 SDSL PFDN2 MCCC2 GLMP KIF5C MAP4 AHSA1 FADS6 RGS9 INMT GSX1 TEFM STOM PDK1 ENY2 COQ8A HGD COQ3 DDI2 CHTOP ANXA4 SUMO1 LARP4 CDC37 PLCB3 SMC1A VAPB CCAR2 GSTA4 AP2A1 CMC1 AFMID CSE1L MCU ALYREF PAK3 THRSP GNA11 MT-CYB DDX18 AZGP1 CIAO1 NCKAP1 DDAH1 MCCC1 BHMT2 SRSF2 NCKAP1L TBL2 ACYP1 APOC1 G3BP2 CPT2 MTFP1 CNN3 GLYR1 FARP2 DUS3L SYNC LMNB1 AGK FKBP3 EGFR ABCG2 ZFR PEX5 FADS1 FADD GCSH HEXA ATOX1 SF3B4 ELOB XAF1 CAPZB NME2 PUM1 PXMP2 STAT3 HERC6 MFF EMC6 TOP1 ABCG8 SCRN2 PPT1 GSDMD GTF2I CASP8 TPP1 BEX3 ATXN2 ARF5 ACOT2 UMPS A1CF SNX3 RASIP1 CCNK CDC5L AP1S1 UBTF RILP PEX14 GGA1 SNW1 ACBD5 CHMP5 TXNRD2 CELF1 TRIP12 ACOT9 COPB2 MED31 PLIN4 MRI1 RBM25 IDH3A UQCRH PTBP2 SLC31A1 DPP9 ALG9 MYG1 OS9 MPRIP UQCRQ EMC8 RSU1 PSMD4 SNX2 GANAB TMX3 BIN2 YKT6 TIMM22 ARL3 SNRPD1 SARNP AMT MTARC2 PNKP APBB1 NDEL1 PLCH1 NAA30 ASB13 FABP4 SGPP1 EPN1 DHDH ACADL MCEE DLD HADHB FRMD8 SF3B1 DEK PHB1 TIMM50 MECP2 HNRNPL PPM1K BIRC6 MPV17 TTC36 ECSIT STS EIF3D GALE AMBP HDHD5 FKBP4 HMGB1 SET SYAP1 HSPB8 PRPF31 FMO5 VPS25 ITIH4 PTGES2 ABCB6 TAP2 TPR CDT1 GRB2 PARP1 ACSF3 UBE2M DHX9 MT-CO2 CLIC1 TPMT CUL4A TMTC1 TBCA PPIB SPCS2 GALM CHP1 RAB8B BTF3 FADS2 CALR KNG1 ASAH1 UPB1 CENPE SCRIB NQO2 GNPNAT1 LSM2 PEX1 CNPY2 COPG1 STK38 ACSS2 AP2B1 SOAT2 PAM16 BLNK SCLY SNX27 UBA1 KLC4 ORM1 SRSF5 TFR2 ACSL1 AP1M1 MT-CO3 RHOB PXMP4 SGTA UBXN4 GSTP1 UCHL5 PRDX6 PDK2 PRPS2 MSRB2 G6PD RCC1 SMAD7 UBR4 ABCA6 TCEA1 ZNG1A CLPX FLNA DDX17 LSG1 HMGN2 NINJ1 SF3B3 ACADM DDX6 TPK1 TMX2 VDAC2 NANP NIT1 DDOST COQ9 PON2 SEPTIN9 NUDT8 CPNE3 CISD3 RAB43 ADH5 ACOX2 EPS15 EMC7 STRN4 RAB21 LTN1 TNPO1 HYAL2 ILF3 MGLL UQCRB CTSA LMF1 TARBP2 AIFM2 TNK2 WASF2 TRA2B PSME1 IPO7 NDUFAF1 ACY3 NAA20 RBM39 TOP3A TXLNG ERMP1 DENR ACSM5 IAH1 KMO DDX21 SLC25A6 MPC1 WBP11 SAR1A PUM2 CPXM2 GSTM4 CDCP1 PEX10 RBP2 GSTZ1 PDXK ACOT8 EHD1 UFL1 ERO1B MCUR1 EEF1D SPG7 PSMD1 EEFSEC ADCY9 CLPB CMC2 CYCS UBL7 NPM1 ARCN1 EEPD1 RARA CPT1A PUF60 EIF2D PLIN3 GSTO1 LDHD SDHB HSPA9 ABCE1 UAP1 C6orf58 PRDX4 TAPT1 TYRP1 RAB2A HNRNPD POLR3B PDCD4 AIP CCT6A CDS2 SELENOP APEX1 PSMD6 DTNB HINT2 LMAN2 DPYS NUTF2 HPRT1 STX7 PHKG2 LSR VAT1 PPOX COX17 CSK CDC73 HM13 RBM14 UQCR11 TIMM13 SCN2A KRT8 UFSP2 MLEC KYAT3 CNPY3 BCAS3 TCF25 PECR EIF3C SURF1 KHSRP VMP1 ACSL3 PDIA4 TOR1A RPN2 SGK2 DCTN1 PHPT1 BRCC3 TPM1 CORO7 MYLK SSRP1 PSME2 FAHD1 PYGB RGN NFAM1 AP2A2 WDR18 RBKS NUDT7 NEMF VDAC1 EIF3K NAA50 VWA8 PAIP1 GGACT MICOS13 MOV10 VPS11 PURA STUB1 TXNRD1 NSUN2 CRYL1 VPS36 HIPK3 RBBP9 CRK WASL LZIC PPME1 HNRNPM FAS IRF3 ACSL5 ACBD3 GPAA1 SVIL DDX1 ECI2 DERL2 IVD LACTB GLRA2 UBR5 CTBP1 PYGL MIA2 SEC63 SFXN2 FUS ADGRV1 SPTBN1 CARM1 CBX3 ECI1 KTN1 AS3MT ARTN HDHD2 CEBPZ ALDOB CASP7 RTN3 MTARC1 PSMG2 HAGH DHX30 ABCG5 CTU2 ETFB OXSM EEF1A1 ANXA3 VASN GLRX5 MOCOS SETD3 PSMD9 STT3B SRXN1 ABHD5 DRG2 GRIK5 AP2S1 AKAP1 LSM3 NUDT9 MCM2 CPSF1 ETFRF1 BAAT ECE1 MT-ATP8 HACL1 OLA1 GIGYF2 GMPPB APOB LBR IMPA1 MSRA REPS1 MYH14 COPE AHCY XPO1 DTD2 DCTN6 PPM1F EDF1 FGF1 XYLB SGPL1 RGS11 PGAP1 TPP2 ABHD6 SRP54 FAAH SLC25A10 NMT2 PSMD2 LSM12 TYW1 RAB17 RBPMS ENPP3 COASY PPID C1QBP SEC13 SEPTIN7 SULT1C2 EEF1G LMF2 BLOC1S1 MYO1B RAB10 AMFR COQ7 ARPC3 EMC2 BST2 GOPC INF2 CENPV MTAP SNRPA MBL2 GMPPA MAGIX GAK HNMT TSN NCLN NUCKS1 CRIP2 TTC38 PEMT COX16 U2SURP PDIA6 SPAG9 U2AF2 TACO1 TRMU NIT2 TSLIG1 PLOD3 HIBCH STIM2 MTX1 ATP5PO ACSL6 RPN1 MOGS DGUOK STIP1 MYO1C HIC2 BOLA2 COX5B TLN2 RBM47 PSMD7 WDR13 BTD PPIA PGP TXNL1 HCFC1 ACMSD ESYT1 FXN SRSF6 RINT1 WDR5 LRP1 MTM1 PSMD5 RAB14 AKAP9 PABPC1 ZHX3 EIF3H PEX13 ADAM12 GMFB EXPH5 NDRG2 CAND1 GPAT4 CUL2 OGT NPC1 TMX1 IPO5 UBA3 SMG7 ACOT1 NEDD8 LONP2 PTH2 DTD1 CUTA AQP1 ERVMER34-1 TCHP MYO1E LYRM4 GAA RBBP4 COX7C PNPT1 PBRM1 IPO4 RAI14 URAD DPM1 ACSS3 DHX29 CD47 PRPS1 FARP1 MGAT1 ATG7 MPHOSPH10 PGAM1 VAMP8 ETFA MFN2 AHSG MSRB1 HAX1 SCPEP1 NOP16 CDO1 SORBS3 PARVA PCCB BOLA3 RAB32 HBS1L ROCK1 ILK HAO1 SUGT1 MBD2 PLEC VPS16 KPNB1 GCHFR TRIOBP VAPA CNOT1 RRAS COPB1 PSMG1 SAMM50 HNF1A MYH9 DECR1 ILF2 NUBP2 SELENOF PPP4R2 MTHFS CBS DHRS1 HDGF CUL3 CDK5 TRABD SUPV3L1 PALLD DHRS4 PARK7 ACLY ATP5MG UBE4A LRBA LHPP PRDX1 CHKB PLIN2 COPS7A DPM3 ABCD3 DGAT1 APMAP NAMPT VAMP7 LPP HEBP1 RAB9A COPS4 TMLHE NHP2 SC5D CBR4 SYNE2 RMND1 RBBP7 SYNM MMGT1 H1-0 RPE OSTF1 CPSF2 CHD4 GSTM2 GOSR2 CD82 RTTN CERS2 RAB5B EMC3 LYN G3BP1 ERP29 EIF2A GATD1 SND1 CADM1 BABAM2 IDE RHOG CEPT1 CD36 ATAD1 SPRY4 CLIC4 CLU EPPK1 TOMM22 UBE2N PRDX2 ARF4 DCTN2 PSIP1 FLII ENPP1 AP3M1 SNRPD3 PPP1CA LETM1 MGST1 TRAM1 ERP44 ATP5F1E TIMM23 ACOX1 NAGA SYTL2 TIAL1 DECR2 PIR CSNK2B GNAI3 BIN1 SKIC8 PTTG1 TPM3 TTPA PGK1 PIGR COQ5 BRF2 SRR VPS28 NAPSA CUX2 POMT2 PUS10 RAN EMC10 VNN1 PRG4 RDH10 PPIH PEX26 OXA1L GNA13 POLR2B MYL6 ADCK5 SERPINA10 ACOT4 CSAD ABCB4 GNMT PHB2 NUFIP2 COPS5 ELOC NUDT5 FHIT RDH11 ARFGEF1 VPS29 TRAP1 ADRM1 BPHL C19orf53 AMACR HYDIN GRSF1 BHMT SNX9 CPNE1 DCAF6 TLN1 ADK MTCH2 SRRT RRS1 VPS45 BTAF1 GATD3 ATP5PD CNOT6 ECPAS HMOX2 ETHE1 FLNB PELO ITIH2 ASCC2 COX5A MIF WNT1 SNRPD2 QTMAN TRIM28 SMAP1 STAM EIF3M ACOT7 ABHD3 PARL SRSF4 ITPRID2 PHF5A SUOX ATG3 GPHN PCBP1 ITPR1 PTPRS NME1 PON3 SLC10A1 APOA4 FAM234A USP9X HACL2 YAP1 ANXA2 RALA ACTN1 PCBP2 GCDH WDR11 SHPK ARAF ABCD1 HSD17B10 TMCO1 DDX3X CSTF2 TAOK3 SIL1 MTUS1 PTBP3 PPM1A BAG3 GCAT SFPQ P3H2 PGAM5 PCNP EIF3I PDE3B SCO2 CD33 BCO2 API5 TUFM CPSF6 ETNK2 TCTN3 SMAP2 LMBRD1 NECTIN2 SIAE UQCR10 ANXA5 OPLAH AP1B1 PEBP1 DPP3 WDR1 CSDE1 NNMT ECEL1 THEM4 APOO HNRNPU PABPN1 CYB5B HCCS PDIA5 APOBEC3H IGBP1 FDPS ABCF3 BZW1 SELENOO U2AF1 FASTKD4 ELAVL1 SUMF1 ARL1 FKBP2 VPS53 EWSR1 G6PC1 MTX2 RUFY3 SELENOS FTCD SNTB1 ASGR1 PTPA CYB5A CISD1 SRSF7 CKAP2 COX20 KIF5B NUDC COPG2 RRBP1 PEX3 ADAP2 STX12 CR1L CHDH CLYBL PPCS ARMC1 WBP2 GSTK1 UBE2A RHOA PNKD OPA3 VDAC3 SLC31A2 GLYAT TBCEL PMM2 RAB18 HPD MATR3 KANK2 CCS ITPR2 AKR1C3 PGM5 PROC BANF1 CBR1 SULT1A1 HNRNPF ACOX3 DCAF8 MIPEP NUP98 MAVS ERH ADH1A HEXB SAFB2 HDHD3 MVP APOA5 PPP5C UFD1 CLMN CUL5 ACSM3 PAFAH1B1 TUT4 HADHA DDC FABP2 ADHFE1 PPP1CB DTX3L FMO1 HINT1 ISCA2 EIF3B GRHPR PFDN5 OAT GSTT1 HUWE1 SRRM2 MIEN1 CAB39 AP3B1 MTCH1 RAC1 GLOD4 AGFG2 SLIRP DDX3Y DPY30 GPAM NR3C1 TFAM PEX16 TXLNA NUBPL DPP4 CTH HINT3 VTA1 VTI1B ASB6 ALG5 DHRS7 LASP1 HMGB3 PRPF19 PML NFU1 MT-CO1 CLINT1 AIMP2 MEMO1 ABCB8 MCAT RAP1A MAT2B NRDC RAB1B EMC1 LMOD2 LDHB EI24 FABP5 RHOT1 MAP2 DNPEP CNBP SCG2 MANBA UBXN6 MOCS3 NEDD4 EXOC1 UBXN1 PGGHG CUTC SNX6 ACAT1 B3GALT4 NOC4L PREB RFK LMNA PSMD8 GNS NFS1 ECH1 LAMP1 EVA1A SRP68 PIGS MECR SDF2 CASP6 MYDGF SNX12 ARFGEF2 ABCD2 ACAD8 PPP1R12A IFIH1 COPS8 RBM17 OXSR1 BSCL2 FKBP8 ADAR ACACA F11R NUP93 RNPS1 HYKK PTGR2 NSDHL HELZ2 RER1 NAA16 NCEH1 NONO ARPC5 ALDH5A1 FBXO3 RAB15 PEX7 NUMB OGFR CASQ1 DCXR PRKRA QKI ATP6V1F FXR1 CCN6 CSRP2 SCRN3 DKC1 TCEA3 ICE2 FLOT2 NOMO1 GSTA3 MMAA LARP1 ERAP1 DMXL2 ODR4 AIFM1 VAC14 SFXN5 VPS4B EIF3E GPD1L DAD1 VPS18 VCL DBNL PPP1R13B AKT2 DDX46 TAF5 LGMN STX5 ASPH LMNB2 MESD APOE FIS1 CDC42 AP1G1 SCO1 HSDL2 AP2M1 CREG1 SARDH RAB7A SERPINF2 SERPINF1 ITPA PDS5A PREP QDPR MYO6 CLCC1 UBFD1 MTDH CDC42BPB UBE2K PAQR9 MPC2 LAMP2 PPIL1 NAA10 SCYL2 RALY KYNU TWF1 AP3D1 SLC25A15 APOH GDF5 FUBP1 BOLA1 EEF2 APOA1 FBXO6 DCUN1D1 CNPY4 RXRA PSMD3 NMT1 ABCC3 AMPD2 NAGS CUL4B ATP6V0A1 LMAN1 ACSL4 DERA MSTO1 RPL14 SCFD1 RBM8A PCCA DDX42 FGGY BAG6 APOA2 TOP3B NMI POLDIP3 CD2AP MGAT2 NQO1 HNF4A PRRC1 COPS6 ASGR2 STIM1 HSPA5 FETUB GSTT2 GAS2 HMGN1 UNC5C STRAP SURF4 SRSF1 TECR LIAS PSME3 DLG1 FBXO22 DNAJC19 TPM4 TOMM40 ANXA6 DCPS PRDX5 DHX15 PHYH XRCC6 THRB UGDH SSBP1 RAB5C PTCD3 SF3A3 VPS35 HACD3 MYH10 PGM3 HELLS RGS18 FAF2 TAP1 ATP5MK GNAI2 ACY1 KDSR CDV3 OXR1 GYS2 NPTN GPRIN3 GCKR CNDP2 NOP56 ABCF2 UQCRC1 NAA15 EMB LDLR SF3B6 KHK SRPRA ZYX A2M ACAA1 TSPO MRS2 DNM2 DCTN3 BCAP31 PSPC1 AFG1L MFN1 TPT1 BNIP1 GFM1 MRPL58 FOXN3 PSMF1 LSM6 RTN4 ANXA11 SEC62 SLTM EIF3A HOOK3 PON1 SEPHS2 RBM3 DSG2 PARD3 SRPRB PPIF TGM2 STBD1 TSFM XRN2 MND1 ACOD1 AGXT2 MRC1 ISCU SAP18 PDCD6 RHOT2 HABP4 ISOC1 USO1 OSGEP EIF3L LSM8 PTGR3 UCHL3 PDCD5 KMT2D EEA1 SUPT5H TJP3 STAU1 DAG1 SYNJ2 MTA2 CSRP3 ALCAM SACM1L ADH4 RTCB CEP95 SBDS XRCC5 GSTM1 COMT PGM1 ERO1A OSTC OTUB1 OPA1 TMOD3 NUCB1 TFB1M SAR1B FDX1 CAP1 CD302 IST1 GALT DHFR GAMT ACADS SLC25A16 TRNT1 TKT PMPCB APEH PURB EXOC2 ACSF2 EMC4 BUB3 ACACB COPZ1 P4HB AACS COQ6 SRA1 YIPF3 MOCS1 SON GALK1 TPD52L2 ASCC1 PYM1 ELP3 HTRA2 SDHA PARD3B SFXN1 UPF1 SPHK2 NLRX1 XDH HESX1 ALG2 COA7 XPO7 SNX5 CCAR1 SMU1 FLOT1 CLPP OSBP GNE NSF CUL1 BLVRB TFRC WDR77 HNRNPK TMED9 GPX1 SRP14 STAT1 NUP43 ADPGK RDH14 TTC1 TMED1 UQCRC2 SAE1 TBX3 PEX6 RAB5A SPAG1 DOCK8 AASS RDH13 PRDX3 RIDA ZMPSTE24 PGPEP1 UBE2H PIN4 ATP5ME SELENOT UBA5 EIF3G TGM1 DNPH1 PISD EEF1B2 APC ACAD9 SCP2 THTPA BID PPM1B MIA3 SF3A1 AIMP1 DCAKD IGFBP2 PPM1G CHERP TBCB ARSB PDE12 PEF1 NUDT21 GOSR1 NOP10 EIF3F NCOA5 SULT1B1
Column: 41467_2024_53733_MOESM4_ESM.xlsx-Fig_5g-UniProt_names

Paper: PMC11535053
